Gene lists read by software from the paper's tables and supplementary files (Rummagene). Names were converted to human gene symbols, whatever the organism studied; row order is not kept.

Genes (5): ATP5PF, F2, F3, F5, F7
Column: jvi.01027-25-s0001.pdf-0-Fragment

Paper: PMC12456148
